Paper: PMC13657221
Source: Rummagene, which extracts columns of genes from supplementary tables. Genes are given as human symbols even where the study used another organism, and not in the table's order.

Column: mmc1.pdf-2-Protein
Genes (12): ANKS4B, CDHR2, CDHR5, EPS8, ESPN, EZR, FUT2, FUT3, FUT8, MUC1, MUC13, PDZK1

Column: mmc1.pdf-4-Protein
Genes (12): CDH1, CGN, CLDN15, CLDN2, CLDN3, CLDN7, CTNND1, DSC2, DSG2, DSP, MARVELD2, OCLN

Column: mmc1.pdf-5-Unnamed_0
Genes (5): PKP2, TJP1, TJP2, TJP3, VCL

Column: mmc1.pdf-7-Protein
Genes (13): ABCA2, ABCA8, ABCB1, ABCB10, ABCB6, ABCB7, ABCB8, ABCC1, ABCC2, ABCC3, ABCC4, ABCC5, ABCC6

Column: mmc1.pdf-8-ABCD1
Genes (8): ABCD3, ABCD4, ABCF1, ABCF2, ABCF3, ABCG2, ABCG5, ABCG8

Column: mmc1.pdf-9-Protein
Genes (12): CYP1A1, CYP2C18, CYP2C19, CYP2C9, CYP2D6, CYP2J2, CYP2S1, CYP2U1, CYP3A4, CYP3A5, CYP4F11, CYP4F12

Column: mmc1.pdf-11-Protein
Genes (12): ADH1A, ADH1B, ADH1C, ADH4, ADH5, ADH6, ALDH16A1, ALDH18A1, ALDH1A1, ALDH1A3, ALDH1B1, ALDH1L1

Column: mmc1.pdf-12-Unnamed_0
Genes (16): ALDH1L2, ALDH2, ALDH3A1, ALDH3A2, ALDH3B1, ALDH4A1, ALDH5A1, ALDH6A1, ALDH7A1, ALDH9A1, CES1, CES2, CES3, FMO1, FMO4, FMO5

Column: mmc1.pdf-13-Protein
Genes (10): UGT1A1, UGT1A10, UGT1A3, UGT1A4, UGT1A5, UGT1A6, UGT1A8, UGT2A3, UGT2B17, UGT2B7

Column: mmc1.pdf-14-Protein
Genes (7): SULT1A1, SULT1A2, SULT1A3, SULT1B1, SULT1C2, SULT1E1, SULT2A1

Column: mmc1.pdf-15-Protein
Genes (11): GSTA1, GSTA2, GSTCD, GSTK1, GSTM1, GSTM2, GSTM3, GSTM4, GSTO1, GSTP1, GSTT1
